Paper: PMC8275816
Source: Rummagene, which extracts columns of genes from supplementary tables. Genes are given as human symbols even where the study used another organism, and not in the table's order.

Column: 12192_2021_Article_1216.nxml--Genes
Caption: 5 min at room temperature, after which 200 μL of chloroform was added to **1**  List of the primer sequences used for quantitative reverse transcription-PCRβ-actinReverseIL-1βIL-2IL-10IFN-γIL-18IL-17ATNF-αIL-6IL-4MPOHsp70Hsp90
Genes (8): HSP90AA1, IL10, IL17A, IL18, IL2, IL4, IL6, MPO
